Paper: PMC5410061 (part 6 of 13)
Gene lists read by software from the paper's tables and supplementary files (Rummagene). Names were converted to human gene symbols, whatever the organism studied; row order is not kept.

Column: 12864_2017_3719_MOESM8_ESM.xlsx-RC_peak_related_genes-Unnamed_13
Caption: peaks representing approximately 5,500 ~ 6,000 expressed genes among the three breeds (Additional file **8**)  data 6. m6A peaks and related genes in among three breeds. (XLSX 2851 kb)
Genes (1335): STAB1 TTC9 WFIKKN2 CHPF TRIM21 NOL9 MFSD6 SUPT7L HES1 MAFF PCSK7 CCDC102A GALNT16 MAPK4 COMMD9 PAN3 SOD3 SLC25A29 SCAP WDR47 NAXD PACS1 QRICH1 ZDHHC14 HYAL2 USP30 TMEM259 UBE2G2 FZD4 DOCK9 NIBAN1 HSPA12A TACC2 PRRT2 IL4R SPPL3 SLC35A4 CD40 INPPL1 MEOX2 HAUS5 PAGR1 GFOD2 TRIR ARHGAP25 DYNLL1 KCTD7 TENT4B KLHL18 BMP1 LRRC41 RABL6 GASK1A TIMM44 CYB5B TERF2 CHRDL1 MORC2 TNFRSF1A EPC1 MMP19 PDE4D AARS2 POFUT1 PI4K2A TSHZ2 PIM3 MAP4K2 CAPN1 ASB13 LDOC1 SRSF4 NDUFAF3 B4GALT1 CTIF ART1 PPP1R16A SDF2 DGCR2 TTI1 PDE6D CNN1 DEAF1 SCN2A PPP6R2 RAB11FIP3 CCND3 IKBKG NDUFV3 DAXX CD83 RAB23 TBC1D25 CCN2 ERG CD248 CST6 HK1 LTBP3 SLC29A1 VAMP8 CHKB TUT7 TCEAL1 KLF4 MRTO4 SLX9 FOXO3 SCO1 SBK1 KHDC4 RAB9A C1R KDM1A IRAK1 RRAGC MAU2 CCDC71 TMEM129 GDPD5 ABL1 MESD LETM1 TAX1BP3 ANTXR1 B4GALNT1 ERBB2 ERCC4 AOC3 RNF4 SFRP5 BCKDK SAP130 CD99L2 CCNL1 STX6 ZIC1 FAM13A PTGIS ABI3 NSUN2 ELOA RFLNA SLC1A5 SHC1 LIMK1 MBD3 HK2 POP5 TBC1D1 MX1 AXIN1 MCAT HSF4 GPC1 TGFBR3 ANKRD9 MTSS1 TGM2 ITPK1 NUDT2 FAM107A EI24 TST RALGDS GALNT1 ENHO TBC1D10B ZNF768 MRC2 PRKRIP1 HLF CREB3 WASHC1 UBE2L3 ERP29 F11R MCFD2 SCARA5 RXRB CSNK2A2 LYPLA2 MIER2 CD82 PELI3 ST3GAL1 NDUFA10 SERPINE1 LYVE1 EFHD2 MTHFR ZFYVE26 GRAMD1A ANAPC7 PRSS23 LIN52 FBLN5 ADM PPP1R9B MAPK12 TMEM100 PPP1R12C IFIT2 INSIG1 LRRC75A CCNQ SSH3 SGK1 CUL1 RAB22A ANKRD54 ATF5 ELOVL5 SYT12 CRAMP1 TMOD1 ANKRD28 SLC15A4 RNF144B BGN RAB20 FBXW4 DDX42 NELFB TNFRSF1B CCDC69 EGFL7 MBD1 SLC25A43 GNA11 DOHH TGFBRAP1 USF1 LMF2 ABCF1 FAM131B FDX2 DEDD2 SOCS7 C1QTNF2 UPRT VAPB SLC35F6 IRGQ IRF1 MFSD11 GAB2 ITM2C OGT BRPF1 TFE3 DERL1 FZR1 HEYL C1orf115 UBE2J2 KCNB1 ZDHHC8 CHST10 MIF4GD RILPL2 TMEM9B NT5M HOGA1 SGMS1 TRIM3 TMEM204 DDRGK1 MRPL21 LRRC32 AVPI1 COG4 RGS14 DUSP28 ITPKC KIRREL1 GIMAP6 SAP30BP KLF13 PLAT RCC1L GADD45GIP1 KLHL30 NFIB WHAMM C1orf50 FAM50A NKAPD1 ARRB1 CILP GALNT2 TMEM223 CHCHD5 GADD45B AKT3 TCEANC ERLIN2 USP20 EMC10 LRRC66 FBXO32 RNPEPL1 ACE2 TXNRD1 RHOBTB2 GBP1 CREB1 DDX20 TINAGL1 TAB1 FAM20B TRRAP NXN CPED1 BMP6 PHLDA3 MICOS13 ATG2A FRMD4B NFIL3 UBALD1 SNAP47 DENND2A TP53BP2 HSPB3 RSF1 RNASE4 LUC7L CDADC1 F3 ISG15 EFNA1 RRN3 GCHFR MAF1 POLR1A SELENOM INTS11 PAQR6 AUP1 LMF1 NUB1 DLL4 RRP15 LRRC14 ELOF1 AFG3L2 ITGA3 ATP2B3 HSF1 ADGRA2 MYLIP WBP1L BACH1 SCAF1 ATG4A PTTG1IP CNOT11 NOLC1 ATXN7 SUSD1 PLXND1 POLR3K DPM2 ZFP64 B3GALNT1 ARHGEF15 GRK2 PPP1R13B AQP7 ST6GALNAC2 GPA33 RIPK1 HTRA3 HACL2 CTSH THBS2 MIDN KCNJ8 CES1 ARRDC2 LITAF SNTB2 SPPL2B DAZAP1 VCAN TRADD SH3GLB2 PKN2 PAFAH2 FN3K DEGS1 CNOT9 CCNY NAA10 TUSC2 SLC25A38 ZBTB47 POLR1G LHPP METTL1 C19orf47 TMEM141 CTSC MAP2K4 TMEM168 EXOC4 SLC37A1 MXRA8 UCP3 THAP3 TPCN2 RNF122 GAREM1 POU2AF3 ACAD9 GATA2 UNC45A ASB6 CLMP MMP14 UROS WDR45B BMP4 FUT8 TMEM42 NCOA1 NTMT2 MCRIP2 GUCD1 MARCKS CSNK1G2 CNOT8 SH2D3C IMP3 GAS6 PKD2 CDH11 PNPLA2 TPP1 YWHAH LRRC20 ARID5A WDR45 SIGMAR1 SPRING1 POLE3 VIPR2 ACVR1B ZEB1 SLC25A20 NUBP2 TRAPPC2L FOXRED2 NR2F1 DHX34 TLN1 MAP1B SLC16A3 RIPOR3 SRP72 SNAPIN KCNQ5 BTNL9 MON1A TKT POPDC2 SPRY1 SLC8A3 POLR1E HINT2 RABIF ZBTB7A VPS37B PPP1R15A ECHDC2 MTFR1L SMUG1 SFRP1 JOSD2 IKBKB VWA1 TACO1 MTOR OLFM1 MRPL9 RCC2 INIP ZFP2 FUCA2 RGL2 TIMM8A DDX55 KLHL29 DDX56 MEOX1 TAGLN PKN3 MRPL46 CAPN5 SUSD6 UBE3B GRPEL2 VCAM1 DNAJB1 DPM3 DHRS3 FUS ADCY5 RAD9A MCAM HOMER3 GAB1 FBXL19 SAC3D1 SPAG7 CDC42SE1 OLFML3 SNX17 GGTA1 HDLBP BHLHE40 B4GALT5 FAM20A ARAP1 RBM19 MGME1 WDR4 RHOJ TANK CHMP1A FAM3A DUSP26 ZNF511 SMO EBF3 RAB32 SSU72 ASB2 KDR RGS3 MTMR1 SDHAF1 CDC42BPA SLC39A13 STK35 B3GAT3 KLF3 PLEKHM1 TGFB2 COLGALT1 CHMP6 ZFP36L2 CDS2 BNIP1 UBE2Q1 NFKBIL1 ZNF76 ABHD12 RANGAP1 ANGPTL2 WTAP NOP14 FOXK2 FAF2 RPS6KA2 TMEM44 GRIPAP1 NCOA5 GCN1 TALDO1 SORBS3 UBIAD1 MYO10 BCAM LRATD2 KLF16 THOP1 DPP7 STAU1 RAE1 OLFML2A AP5B1 C1QTNF7 TARBP2 ADAM10 DTX2 MED16 CAMSAP1 TNIP2 NAT10 IFT54 ECHDC3 MBP SFRP2 LAMTOR2 HTRA1 IGDCC4 EML1 MRPS34 NDUFS6 FHIP2B TBC1D20 IFNGR1 TIMM22 TENT5B TGFB1 BBLN BRD4 LHFPL2 G0S2 B4GALT7 EPS15L1 MUL1 CCDC51 HLCS USP12 ALDH5A1 MMP11 TOR4A DDX31 SPOP ALDOC CDAN1 VEGFB NTF4 S1PR2 DNAJC3 SIRT3 ATXN7L3 AGPAT1 THY1 PCBD1 EIF4EBP1 ZNF598 SEC22C KDM5C AKTIP CD14 CDK10 ATP6V1F GRHPR FYN SH3BP2 RRAS SIK3 CPD ZXDC LZTR1 NRP1 BCL7B MGAT2 PLCG1 BRMS1 GLT8D1 PRPF31 OXTR SELENOO PAF1 HYOU1 VIT QTGAL SLC15A3 TRAF2 PHF2 VPS9D1 XPC MIGA2 HRH1 CDIPT ZNF830 ENG SAP18 RREB1 GLRX5 HPS6 GGA3 CHST7 TRABD EVI5L ID1 LENG8 DOK1 PTGFRN NTHL1 SDC3 GAS2L1 ILF2 RING1 REXO4 RAPGEF1 STK38 MRPS24 GDE1 BPNT2 DIPK2B TFB1M ARL4A TWIST2 GTF3C1 PTPN1 NECAP2 ARVCF PLEKHJ1 ULK1 SLC7A2 UCK1 FKBP9 ACVR2B ICOSLG CYBC1 ADI1 RCC1 FAM53B TNIP1 MED18 PBX2 RAB11FIP4 ADCY2 ERMARD UGP2 EXTL3 TBC1D17 PPARG IGFBP6 FGF18 LDLRAP1 DENND2B SEMA3B ANKRD39 STOML1 NRBF2 IL17RC FN3KRP OTULIN APOE NOSIP LGI4 BCL3 PKIG SCUBE2 G6PC3 FDFT1 ATP8B2 CYB5D2 HMOX2 DGCR8 ANGPTL4 GTF3C5 MTHFSD MAPT SLC25A30 SLC31A2 URM1 ROBO4 RRP7A PODN POLR3A ATP2A3 KAT5 SMAD2 ASRGL1 LIMK2 PPP2R5B TMED9 APOA1 TFEB OSBP PRKDC MLXIPL P3H3 RAB3IL1 STARD7 CALCRL PCBP4 RGS2 CABLES2 MYC PNKP GDI2 NMT1 SCARB1 S100B TBL1Y TOMM40L ARID1A TIMM13 AKAP13 PCIF1 COLGALT2 TIMM50 PRRG1 EHD4 FOLR1 GADD45G SRF ULK2 CSK KLF7 RRP8 CTU1 MYL9 CTDSPL MRAS YARS1 TCTN1 CNOT12 RTF1 KLF6 ISLR SYVN1 RTL5 SNED1 EPM2A NIP7 UBALD2 NUP98 DNMT3A PITPNM2 RPS6KB1 PIGQ TAF8 ACAA1 CCL21 JAGN1 MPI POLR2E BAZ1B GPANK1 HCFC1 E2F6 RAB8A EXOSC1 GATAD2A KNOP1 GLT8D2 EHD2 PLK2 KDM4B ICAM2 MLXIP NOB1 FBXO21 RHOB PPAN NCLN TNRC18 NELFA DYRK1B UBE2QL1 TENT5C NAT9 RFFL MAP3K14 ATP9A NPEPL1 RPP25L MAP2K6 CARNS1 WIPI2 DRC4 ITFG2 CSGALNACT1 DELE1 RPL36A HMGN4 TM9SF4 DNAJB12 TLK2 NIT1 C1QA GNA12 USP24 BAP1 DDX49 MAPKAPK3 TMEM8B ICMT C2CD2 ARX CASC3 NOL6 CMPK2 KMT2E SCUBE1 CC2D1A TUBG2 WDR5 RALBP1 IL1R1 FUT1 MAP4K4 ERLIN1 FNDC1 ARHGEF2 PRRX2 MRPL16 RPS6KB2 WRNIP1 PTCD3 SMARCD3 PROCR MECR VEGFA RALB HDDC3 PIAS4 ABCB8 ZDHHC7 ZFTRAF1 AP1G1 WDR91 NHERF2 RNF121 JADE2 POP7 LAMTOR1 FAM167B AFDN RPP38 TNS2 SDF4 HLX LAYN PODXL ZNF213 NTMT1 TNFSF10 TXNDC15 TECPR2 PLD2 RAPGEF2 GPAT4 FAF1 SSR2 COL14A1 PQBP1 PECAM1 PIP4K2A RAB3D VPS36 TUFM NEK9 STX5 ETS2 TMUB1 STX17 PEX14 CHD8 LSS RHBDF2 PLIN1 NARF TTC4 UQCC3 ZNF526 LRP3 TSEN34 GCK CBFA2T2 PDE7B SMYD5 ATP6V0E1 PLAUR NAA40 TMX4 RASGRP3 SNUPN ELP6 CTBP2 DESI2 RHOT2 YPEL3 KSR1 CNPY3 FOSL1 IPO8 TRAPPC12 FAM43A TNK2 TEAD3 ITGB1BP1 ANKRD11 TMEM80 EMILIN1 P3H4 ZC3H4 ZMYM5 CHLSN MBTPS1 ZFAND2B NEO1 SEMA4D BOLA1 LYST GPT FBXW5 CCNK ABHD17A PLAU MAMDC4 MRPL40 POSTN ARHGAP44 PER1 AGT TMEM214 RBM4B RAB8B COA3 SIN3A ECI2 UBE2Z SLC5A6 SLC66A1 AKT2 NFATC2 MYOC RAB3GAP1 MPZL1 SLC49A3 TRARG1 DHX8 MRPL28 RCN3 OGFOD3 TPPP3 CLK2 SLIT2 MRPS11 CTNNA1 CAPN15 TSPAN17 EDC3 RUNX1T1 GYPC GNB1L CARM1 FEZ2 GMPPB MAP3K3 CSRP1 ABCF3 AAR2 HARS1 KAT7 SRP68 MRPS26 SLC25A19 ACVR1 ZNF524 HIP1 PHF13 CDC42EP2 ZNF250 MTSS2 LIPE FNBP1L ENTREP1 RPN1 HDAC4 ATRN PACSIN2 KCNT1 VPS37C TAPBPL TMEM185A COL4A2 KDM6A GPER1 ECI1 EIF4G1 SMPD4 NR1H3 PDE7A SMIM12 NENF SYNE2 CD34 EPHA2 CMTM6 SUPT5H CLCN2 FOXN3 FRMD6 MRPS27 STX11 ROGDI PCYT1A SCAF8 BRD3 PCDH12 SWSAP1 MAMSTR TNFAIP3 C1QTNF5 NNAT LBX1 GRWD1 AEBP1 MID1IP1 C19orf53 CACNB3 LMO2 STX16 INTS3 FTSJ1 PEMT IL17RA CTNND1 MPG SNTB1 PRADC1 MOCS1 TMED4 CALR CUTC YIPF3 PEAR1 MRPL14 ADPRS RGS1 FBXW7 TOMM40 TMEM140 RCAN1 OAF ZNF629 ENPP1 TMEM115 ABLIM1 GATD1 ITPKB LRRC8A TMEM53 KLF9 CCN1 SPSB4 CBFA2T3 JUNB CDC25B PCED1A GHR ZNF692 MGRN1 RBM25 RAB24 MLST8 MGLL PBXIP1 THBS1 FOXO1 CUL9 PDIA4 ZBTB16 CCDC6 ICAM1 HPS4 ACTMAP POLR3E PRPSAP1 UQCC1 PEDS1 SIDT2 GRB10 TRNAU1AP USP36 PCNX3 RCN1 ANKRD27 BCL2L13 UBTD1 GEMIN5 HOXC6 MYD88 CDK9 PDE4B PTH1R PPP1R10 TAS1R3 NR4A2 TP53RK DBNL MRPS7 LTBR PUS1 ACP2 C1orf74 RTF2 CLIC5 RPS19BP1 C1QC NR2F6 NPR1 EXT1 CLK3 PAMR1 LMO4 RASA3 ETS1 CPXM1 WDR26 GOSR1 PPM1G DDR1 BNIP3 MED11 SEMA3F EFTUD2 BACE1 SUPT4H1 MIF LYN ME3 CLEC3B ERN1 TXNL4A TAF11 MPHOSPH8 ZRSR2 LSM7 ACIN1 SLC25A44 EXT2 RILP MEDAG EVA1C CCM2 YAP1 ATF6 STK25 COL5A1 CD44 HGSNAT C5AR1 INSYN1 VWA5A CLU TMEM160 CDC42EP4 SLC13A1 MECP2 GDF9 H1-3 ARHGAP1 BLOC1S5 TREX2 TRIM47 USP4 ITGA5 PPARD B3GAT2 TRNP1 AP5S1 TEAD4 PPP4R3A MICU1 GRPEL1 AQP3 DLG5 PLPBP RNF167 PRICKLE3 RDH16 CAVIN3 P3H1 ACVR2A RCL1 HCFC1R1 MSC TRIM27 PLOD1 FDPS PRKCE SLC16A5 LTO1 PREP C1orf174 TSR3 KIAA2013 WIZ EBP PRDM4 SLC25A28 COL5A3 IGFBP5 PMF1 PSEN1 PPARA COG8 RIN3 SLC35E1 TSC22D1 PPP1R3G PRPF19 DTNBP1 SPI1 CDC42BPB FAM174C IRF2BP1 DGKZ RAB11B FAAP100 BRF2 ELMO2 HS6ST1 RND3 GMPR2 NCK2 MEN1 GPRC5B C19orf25 C11orf68 TTL TAF10 TNFAIP1 MKNK1 CCDC124 ARHGAP35 RBPJ KMT2D STARD10 GIGYF2 IQCC MIB2 AFAP1L1 CD93 ADGRD1 NOP2 GABARAPL1 TSPO RRBP1 PLAAT3 BTBD9 PAQR3

Column: 12864_2017_3719_MOESM9_ESM.xls-Book1_Specific_genes_WB_vs_LD-Unnamed_4
Caption: (BSMGs). Between WB and LD, 2,155 and 1,843 specific peaks were found, representing 2,846 (1,452/1,3**9**)  data 7. Different peaks related methylated genes among three breeds. (XLS 1836 kb)
Genes (560): CC2D1A ACADL TRAPPC5 AIDA KHK C9orf78 HCFC1R1 DNAJB11 ACY1 FAS PITX3 ANGPTL4 DLAT STX4 PSMB6 TMEM214 DVL1 MAFF SUGT1 GABARAPL2 DENND2A EIF4E SEC63 CAMLG LCMT2 ZFP36L1 PIP5K1A MED9 KAT6B SHOC2 RHOG GPX4 CD9 PNPLA2 HIVEP2 IFFO1 RSRC2 BICRA RAP2A RGCC SLC16A5 GSTO1 AGPAT5 PNN RPL36A POLR3K TTC4 NMRAL1 SCAF4 SCCPDH HDGF NQO1 MMP2 SLC2A4 API5 CHMP1A FAM50A PTGFRN ARRDC2 BCL6B HNRNPA3 NSD3 OXSM ZNF608 CACNB1 N4BP1 USF1 RTF2 KLF5 PHAX LTA4H TUSC2 ABL1 SCD PQBP1 PGF CCDC107 MTX2 RAB11A PRELP DLG5 SLC25A4 TDP2 MRPL15 LNX2 DBI TMUB1 CFAP298 VPS13A ARL6IP6 MYBBP1A TBC1D14 MIF RCN2 SRSF6 CREB3 YTHDF2 HSPA2 TRMT6 PFKFB1 GFOD2 FLNC DHX34 AMOT COPRS NIM1K PKD1 HSPB7 PCOLCE2 SEL1L HRC TSR2 SMARCD2 HINT3 CALM1 GATAD2B AQP11 AIMP2 NTHL1 ATP5F1D CLPTM1 MBP PODXL IGFBP4 TUBGCP6 EDEM3 HIPK1 AGAP3 RWDD4 CCN1 SETD3 LTBR NEURL2 EFNB2 PM20D2 RNF11 UBXN1 TCEAL8 REXO2 SPNS1 SIAH2 GSTK1 XTBD1 TUFM ZSCAN26 MBTPS1 KLHL40 NPR2 RETREG2 TBC1D16 ARCN1 SLC60A2 REX1BD FKBP2 GPT AVPI1 GRWD1 UNC45B CACYBP KCNS3 FUS FARSA ANKRD39 SNF8 FXN HMCES ANKRD49 WDR13 GNG10 PDAP1 PPP1R26 LATS1 JAG2 CHD7 MPND DUSP1 PTPMT1 OSTF1 METTL21A GOLIM4 B4GAT1 SHARPIN SMAD2 KAT5 MCFD2 PTRH2 ZXDC CLCN1 KTI12 SMAP2 HBEGF ZNF70 SAT2 VWA1 SLC25A28 HMOX2 TINF2 TIPARP GLRX3 CHORDC1 NDUFA10 TM6SF1 DRAP1 SLC2A12 DACT1 HOXD1 WNK2 RCC1L TAF11 CTF1 TERF1 POLDIP2 FOS VASH2 ACKR3 NSFL1C THY1 RAB22A MAPKAPK5 ABHD17B BDNF PPP1R12B FBXO11 LUC7L ACSS2 MYH7B KIAA1143 C1orf115 MRPL38 ATF5 ERAL1 DDX23 SOX11 PHOSPHO2 SIX1 HERC1 TMCC1 ADAMTS1 PSPC1 ATXN7 TYSND1 GNPAT MYOD1 ZBTB44 DGAT1 NDFIP2 TPM2 CHCHD1 USP5 CCDC86 HSPB8 NADK2 GET1 LIPE H1-10 RPRD1A CTR9 RIC8A CRAMP1 SLCO5A1 TMEM134 ANGEL1 YAP1 SOWAHB VAMP8 MARVELD1 HSF1 SGMS2 TMEM160 ZKSCAN5 CD151 CAAP1 CCN2 MED7 CEACAM16 FEZ2 TNFRSF12A NUAK1 CD83 SSPN MRPS25 RABEP1 ATP6V1F POLR2F LETM1 TCF15 CNTFR E4F1 TXLNB AP5B1 THUMPD1 ECI1 PER1 TCEAL2 KCNN3 MTCH1 SOCS2 FRZB UBE2A DYNLL2 ANKRD16 CBR4 DNAJA3 CALHM2 HCFC2 MYBPH LRCH3 ANAPC11 CXCL12 ABCF3 HOXA5 SCARB2 RAB28 SND1 TAMALIN EID1 DHPS SCRN2 PPT2 AUP1 ANKH RAP2C WHAMM ELP4 ZHX2 MARCKS UFC1 NFAT5 NDUFB6 MED17 ZCCHC9 RRAGC PALLD FEM1A CACNG6 NOP16 ATP5IF1 BAG3 SMIM15 IVD KCNJ8 CRAT NCK2 LAMTOR1 PPP1CC DNAJC21 TRIP12 SORBS2 ABCB6 COL6A2 EIPR1 KCNN1 PPM1A GPS2 RTP3 ELAC2 NR1H2 TFIP11 FASN PRPF19 COX5B SUN2 PLEKHH3 DHX36 POFUT4 LENG8 POLR3D POLR1D HPS4 REPS1 ECHDC3 TCEAL1 PDLIM3 APOA1 PALMD PIN4 PRMT5 FAM43B TXNDC17 DHRS4 ILK VLDLR COA6 SH3D19 PREB DNAJA2 NAMPT XK ZNF174 ST13 DCAF10 IPO9 DHRS11 TESK1 MYO18B LRRC24 CLDN12 AK2 RDH14 EVI5L EFHD2 CCDC61 GANC CZIB ATP6V0C SMYD2 ADORA2B KCTD12 CDKN2C AGFG2 ERLEC1 ETFB CHST15 LRRC8A MUL1 ATP6V0D1 DHX29 UBE2Z BRWD3 LAMP1 UTP18 RABAC1 FAM3A CERT1 MSL2 POLR2C ATG12 COPS8 NUP153 NRIP1 CCNDBP1 HSF4 ARPC3 NOP14 PRKRA RILPL2 DUSP28 RCN1 RBM45 RNF5 CDS2 TRIM26 HOXA6 ABL2 MON1A C14orf119 PMVK RELCH MPZL1 DAZAP1 POLE3 KLHDC8B INPPL1 SLCO3A1 CIRBP MDK TFPI2 ACSM5 FZD7 MMP11 HOXC6 GALNT15 RPS19BP1 TCP1 PNMT GGNBP2 MRPS7 GET3 BRD3 DCTN3 XIRP1 TIMM21 ANTKMT EXOSC6 DCPS CLPP TSLIG3A PEX19 MAP4 CSRP1 CACNG1 PLCD1 MLXIP DDRGK1 PI16 MYLK2 PHPT1 TNNT1 AKIP1 NDUFB8 KERA UROS BRD4 SPARC DUSP16 BAG2 ABI1 IDH3B MYC CACFD1 EIF4A3 KBTBD4 PRADC1 MRPL43 NTN4 GPN2 PRPF38B NARF OSBP MPLKIP ATRN NARS1 PALS1 MMP14 DPY30 USE1 ANXA2R KLHL28 BNIP3 ZBTB9 MXD4 ZNF646 NFATC1 BET1 FBRSL1 TSPYL2 PNMA1 MDH2 CLN8 SMARCD1 ALG2 PDHX DECR2 DPT HTATIP2 CAVIN4 ALDH6A1 PHB2 PPP1R12C NUFIP2 PRPF31 APOE PRKAR2A PCDH7 HSPBAP1 PPP1R3B PPAN JAGN1 PDHA1 BCL7C PVR PTPN21 DENND4B TMED5 TRIM39 SLC16A3 SCAMP2 WDR45 DDX54 SH3BP5L

Column: 12864_2017_3719_MOESM9_ESM.xls-Book1_Specific_genes_WB_vs_LD-Unnamed_5
Caption: (BSMGs). Between WB and LD, 2,155 and 1,843 specific peaks were found, representing 2,846 (1,452/1,3**9**)  data 7. Different peaks related methylated genes among three breeds. (XLS 1836 kb)
Genes (744): SLC16A3 PPP2R1A FBXL12 GPS2 SLC39A9 ADCK2 HOGA1 FBXL20 CD151 TGIF1 FOXRED2 ACBD3 AGTR1 DUSP28 MPEG1 TRAP1 NSFL1C IVD EZR PTPRCAP MEF2C PMM1 EPS8L1 LAMP1 SWI5 KCNJ8 TATDN3 IKBKG TOPORS BACH1 GORASP2 DNMT3A NUP153 ZEB2 MRAS VIT BCCIP ARHGDIB SPP1 ATP9A SYNRG ALPK2 FDXR CRKL GRIPAP1 TMEM109 PTGER4 MXD3 ECSIT ZC3HC1 TPCN2 KCNN1 ARMC5 EVA1C MAP3K14 HDGF NAPA NRIP1 PYCR1 PPIP5K1 RHBDF2 PELI2 BSDC1 ARL4A ASB1 EXT1 SNRPD2 AKIP1 ACTN4 HSPA2 SLU7 TSC22D3 LRRC8E MLX UBE2Q1 TEX2 VPS53 POLR3D PPP2R1B VASH2 LTO1 PROCR RNF6 F3 FN3KRP MARVELD1 SHC1 ATP6V1F GLB1L CLPP DUSP6 ARL2BP KLF3 PRRX2 MAFF RASGRP3 SMIM15 FGF13 PHACTR2 PAG1 TET2 ZNF512 MACROD1 ICAM2 PTPRM HMOX2 NRDE2 SNX19 GOLPH3L RPL36A CD82 RNF19A SP2 CXCL12 LIMA1 TBCB DHX36 FYN RUNX1 HIRIP3 PARP6 SAR1A BMP6 EDF1 TANC2 LMF1 CEP164 ARAP3 AQP4 ZNF697 PIP4K2A RTCB LITAF GBA1 LZIC TBCD MPZL1 CWC22 PLAU NCSTN SBF1 PPM1L NR2C2 NDUFV3 ERF ZBTB41 GINS2 CZIB ZHX2 PEX11A HMCN2 TPP1 STAT5A AAR2 OGDH NUDT18 TASOR2 TRIM41 ALKBH5 DLL4 HAGH GSTK1 EFHD2 OGT DDIT3 UBQLN4 KIAA0513 LLPH HMGCL CCNT1 PAN3 SIX1 RDX NOCT SLC8A3 SPAG7 GBF1 C5AR1 DHCR24 BAHD1 LBX1 NHSL1 FAF2 LIPE AZI2 KCTD11 RYBP MED28 XPC ZNF691 SLC25A45 FAT1 SNAP47 TMEM117 SACK1G ADGRA2 DIPK2B PARP3 UBE2QL1 INO80D C8orf82 SLC25A30 ZIC1 CSRNP1 FRAS1 URM1 DGCR8 TENM3 IFT38 PODN GEMIN5 SETD7 RCAN1 FOXN3 PDZD8 SH3GL1 TRMT2A GNA13 PGM2L1 SLC2A8 ATG4A PRELP IL6ST RAD9A CLIP4 PABIR1 DDOST GPKOW OGFRL1 DEPTOR PDE7B YIPF5 SLC31A2 CYTH1 TYSND1 ANKRD49 ETFB HCFC1R1 PRADC1 CLMP SLC16A8 AIMP2 NFYC LDB1 ADGRD1 NSUN5 ANTKMT SPHK1 MCM3AP CCL21 MYLIP TCEANC2 ZNF263 MTMR3 FZD7 LMAN2 SOWAHB SLC15A4 XIRP1 POLR3GL ORAI1 BCKDK GALNT16 SLC39A13 ABL2 SRM SSH1 RFLNB C14orf119 ZDHHC1 METAP1D FAM131C EI24 USP5 EIF4ENIF1 FOLR1 CD44 SCLY ARID5A PACS1 VPS28 FBRSL1 B4GAT1 CCND3 CPSF7 CAMKK1 RCN3 APPL2 PRXL2B COL14A1 ANKRD2 PTPN1 SMAD1 CALHM2 KLHL15 CLK2 IL1R1 RGS1 VCAM1 CDIP1 MMAB NARS2 LYN ABHD11 HP USP39 PHRF1 POLR1C CYB5R3 RAP2C ACBD4 DUSP4 TARS2 HSPB7 OXTR PEAK1 FUT1 ARL4D SGCD STC2 TAF4 GET4 ZBTB9 MLH1 MYCT1 EIF6 B4GALT1 ANKRD16 VGLL4 GPT ACKR3 TRIM55 RPP40 IQCC GNA11 RLF PECAM1 ERN1 SORBS3 IER3 NFKBIB IRAG1 ATRN MIDN FOXK2 FAM13A VEGFB TCEAL1 MCOLN1 BTG1 CCNL1 ZNF283 HOXB3 CCN1 AMFR RAB23 SLC68A1 IGSF3 SPPL2B LRFN3 CPED1 CREB3 TRPC4AP BAMBI PRRC2C CIRSR KCNE3 PDIA4 TMEM53 DOK5 ZNF134 CCSAP HINT2 ARHGAP31 METAP1 GMPR APBB2 PGAP6 RALY HSF4 ADAMTS5 POP4 MAPRE3 EFEMP2 TIMM50 FAM171A2 ADCY3 PFDN5 FAM222B POLH RPRD1B GAPVD1 HYCC2 RORA EHD2 ENPP1 RASAL2 FAM53B BRD3 SNTA1 ATF3 ZKSCAN1 COPS8 RAB32 TOMM40L IZUMO4 SOX11 TMEM145 SPRY4 CARHSP1 RAMP3 ARFIP2 PSMG3 CSE1L ZNF7 ABRA RPS6KC1 KMT5A RPS6KB1 MMP19 ZDHHC8 BUD13 CHKA RASSF10 MYL9 CLP1 WAC RAB8A ZNF395 MAMDC4 TTC28 BLTP2 PM20D1 RNF40 CYP27A1 KDM2A UCP3 CYBRD1 ZNF48 TAGLN EBF3 SOCS3 TMED1 BMP1 TUSC1 SNAPIN NENF CISD3 CD33 FEM1A RILPL1 LYSMD1 MAK16 NACC1 DYNC2I2 TCEAL8 DNAJB2 ATE1 HOXA7 CYP1A1 RIT1 SCYL3 PANX2 AIP RAB8B MRPL43 ARHGAP1 ICOSLG PAK1IP1 DCBLD1 GAREM2 CLDN12 MFN2 GCK NFIB PRICKLE3 BAHCC1 PEX5 LRCH3 OXSM SGCA PNKP KCTD6 ARHGEF11 PAFAH1B2 GGACT G6PC3 MCL1 SEMA6D MXRA5 ARPC5L EPDR1 ANKS3 ID1 POLR3F HDAC6 PRMT1 SYNJ2BP KCTD12 FAM43B TRAF6 ERAL1 ZBTB48 ALS2 CDKN2D CDH15 CIB2 DDX55 H1-10 MON1B ZNF275 WFIKKN2 SNAP29 ST8SIA2 KLHL28 HR SPOPL ADAM10 TBC1D5 MLLT1 PIK3CA FUT8 CPD SP1 RAMAC TMEM167B MYC CUL9 PREP SNF8 AMOTL1 MIF COL5A1 ST3GAL1 CYP2U1 NT5C3A PIK3C2B GOLIM4 PTCD3 MED7 GIMAP6 ELF1 PLIN5 BCL2L2 RCOR3 TSTD2 CCSER2 SMIM8 PDF METTL13 FAM180B EIPR1 GARRE1 PTRH2 FKBP8 TTC31 ZBTB12 WNK1 SH3BP2 PHKG2 XRCC6 RAE1 SAT2 ZNF777 TSHZ2 METTL14 DAGLB TMEM143 PI4K2A NT5C1A UBE2G2 STN1 BLVRA TRAPPC5 CLMB AUP1 ADAMTS2 RIC3 AIDA PGGT1B NAIF1 ALKBH6 CD40 BBLN IFFO1 EEF2K ZFP36L1 FXN NNAT KCNH2 CHRNB1 RPL13A DLGAP4 INO80E STRIP2 ZBTB2 AGO4 IFNAR2 RIPOR3 OSR2 ILF2 NCOA5 GAS7 TMEM63A AFF4 ZNF250 SLC9A5 TACC2 TXLNB MMP14 GRHPR LARP4 NAGLU PCBD1 HNMT DDIT4L GHR CH25H TMEM129 CHRDL1 CDH11 TBX2 BCDIN3D GASK1A FKBP5 ARHGEF15 CANT1 TICAM2 LGI4 SNIP1 BLOC1S2 CCDC86 TM7SF3 MSC HADHA HOMEZ SLC7A8 TAF15 ALDH16A1 MED1 PHF2 SAFB2 ABHD2 ACTR1A ACSS1 RBPJ FPGS PROSER1 BCL3 MRPL17 OGFOD3 PDE4A GRB10 PKIG HES6 SNUPN RCN1 FAAH SLC39A14 AP2A1 IQSEC1 MED13L DECR2 RFX7 CAVIN4 GSKIP NUDCD3 CHMP4B KLF5 TOR1AIP2 METTL21A CTNS RCL1 CASP2 WDR6 FAM217B ARID5B GGCX KANSL1 RBM20 CRAT NOL9 KAT6B PMVK GIMAP4 LDLRAP1 KLF4 PROSER2 PRPF18 NHERF1 LYPLAL1 PYGO1 RAB29 AXL BTNL9 KDM3B DDRGK1 FAM50A CIZ1 ALKBH3 CBX4 ZNF274 MCFD2 HSD17B8 SMYD4 ZNF384 GNL2 SIGMAR1 CBLB ARHGAP24 MRPS5 RHBDD3 LYVE1 ELMOD3 RHOU STOML1 CSKMT ETS1 TTI1 TNFSF10 TMEM51 DLG5 DPP8 RAB3IL1 COPS3 TSC22D2 MRC2 PSEN2 ZSWIM6 PDGFC SH2D3C GGT5 CHMP6 ACSS2 USP2 COPS9 TLN1 RNF135 HDDC3 ANGPT2 GPX7 SOCS2 PNMT APEX2

Column: 12864_2017_3719_MOESM9_ESM.xls-Book1_Specific_genes_WB_vs_LD-Unnamed_6
Caption: (BSMGs). Between WB and LD, 2,155 and 1,843 specific peaks were found, representing 2,846 (1,452/1,3**9**)  data 7. Different peaks related methylated genes among three breeds. (XLS 1836 kb)
Genes (1783): HOXD9 TMEM167B EIF4E2 LETM1 RABAC1 ALKBH3 GNB1L POLR3K SF3B2 ENSA ZNF333 IDH3G NUP153 GOLPH3L TCEAL2 AP5Z1 MLLT3 RAB11FIP3 KANSL1 RWDD4 RAD9A EIF4G3 SLC16A3 VANGL1 IMPA2 ZSWIM8 ZNF512 EID1 FAS BAG2 WBP11 MMP19 CH25H NIM1K C19orf47 COX5B CUL9 VGLL3 SMARCD1 BIRC6 UBOX5 EZR N4BP1 JARID2 DNAJC11 NTN4 CARNS1 TPM4 MPLKIP MICALL2 UBXN6 KCNJ8 GALNT15 NFAT5 PDCD6IP APLP2 SMYD4 SYDE2 NCSTN AHI1 MTCH1 TOX4 CDS2 SAFB RAB8B AQP4 SNUPN HDGF NPEPL1 PLAGL1 CTTNBP2NL FEZ2 TAF11 USP8 FBXO11 PTOV1 UCK1 IER3 TRAPPC12 PSMA7 SMARCD2 TPCN2 CZIB VPS53 NRP1 GPRC5B ACHE PHC1 ECI1 PIP5K1A PTPN21 IGSF9B LYVE1 MRPS25 COL4A1 CSRNP1 DBI RCC1L CDKN2D TBC1D17 TFPI2 RPP40 LNX2 ZSCAN20 KLC2 REX1BD SRM GATAD2B AKT2 IGFBP4 SLC39A14 DENND4B TBCD DHX16 PALB2 TAF4 RPS19BP1 SLC31A2 GAREM1 ZC3H4 ANXA2R UNC45B SYT3 SHOC2 TRABD NFIB PPP1R16A RAE1 TUFM POP4 TBCCD1 AGAP3 CCND3 BAZ1B CTNND1 ARAP3 LDB1 HIVEP1 CIPC TMEM51 PKD2 SPNS1 ZSWIM6 AKAP8L FILIP1 POLE3 EFHD2 API5 EPAS1 SLC9A5 KLHL15 FAM131C GPC1 HOXA6 NPR2 RHBDD3 PCOLCE2 ZNF280B LDLRAP1 MTX2 GMPR ABHD17A PEG3 FAM13A PODXL CLMB DAZAP1 CIB2 CHD9 HINT2 SH3D19 LMAN2 NT5C1A PSMG3 RPRD1A LRRC8A TESK1 MAVS POU3F1 DAB2IP CHST15 HNRNPUL1 MYH11 ALDH6A1 AVPI1 RILPL1 ACADL CA2 POLR2F LENG8 RTF2 RETREG2 UFC1 TNXB GRIPAP1 TCOF1 AP5B1 RORA ULK2 SMAD1 MXD4 RIPOR3 GGACT AK2 ZNF274 SCAF4 MBD3 HCFC2 RAMP3 TTI1 POLDIP2 DUSP28 ANGEL1 NSUN2 ZNF777 DUSP16 SHC1 CDADC1 WDR24 ARID5B HPS4 GPN2 POLR1C UBE2O THTPA NDUFA10 NT5C3A CALD1 ADAMTS2 RERG MYLK2 SMAP2 ARHGAP24 AKIP1 MAP1S ATP6V0D1 GNL2 TIMM44 RHOG GIMAP4 ZNF691 SIAH2 RSL1D1 ATE1 TCF15 ACY1 MYBPH PALM PPP1R10 SNAP47 ZNFX1 CDK10 MTHFSD JAGN1 DNAJB11 TOLLIP PIK3CA CSE1L PDLIM3 GALNT16 TAF15 NARS1 TMEM53 LMNA GLRX3 NDUFB6 GNA11 PKDCC DLGAP4 ACKR2 SUN2 HOXD1 SLCO3A1 CYP27A1 RGCC GBF1 RBFOX1 DZIP1 KLF11 NEURL2 HSP90B1 ZNF839 SGCD CHTOP LYSMD2 SMCR8 SSH1 PPP1R12B CNKSR1 RALBP1 ZNF608 POLR1D PRRC2C SART3 AP4B1 MYO19 ZBTB39 REXO4 SLC25A25 NUFIP2 USP43 ATF5 TMED1 MYBBP1A SLC2A4 PRKRA BCAP31 ANKRD2 SLC25A6 MDC1 AMOTL1 CAPZB PABIR1 PTAR1 RADIL ATG9A CIAO3 CTF1 BLOC1S2 ACSF3 RCN1 TUSC1 GJC1 UCP3 DNAJC21 PACSIN2 UBE2QL1 PHKG2 DACT1 TNFSF10 MYO10 MICALL1 MBTPS1 RCN2 FOXK2 CDKN2C USP53 FKBP5 ABL1 DALRD3 PEX19 COA6 FDPS RRBP1 ANKRD16 NALF2 TRMT6 PSPC1 FAT1 CRAMP1 CCDC61 TUSC2 EIF4E WDR55 PI16 SLC7A8 CLK2 RIPOR2 ATP5F1D SNX19 KIAA1217 FUS WTAP LRRC66 ATP6V0C PRPF38B XTBD1 ZNF384 PRELP RASSF10 ABHD17B EMSY ZGPAT TOR1AIP2 NOP53 BMP6 CAMKK1 TTC4 PODXL2 CLUH RABEP1 COPRS SCCPDH ARID5A BET1 RBM39 ZSCAN2 TSC22D3 ITIH3 DNMT3A C14orf119 LRCH3 NACC1 HELZ SLC68A1 YIF1B GNA13 FAM217B CHCHD5 WIPF2 C1QTNF1 TXLNB NCAPD2 ELK3 BAG6 ZIC3 VPS18 WRNIP1 UBN2 CFAP298 GLB1L CACNG6 RNF5 NR2C2 SSPN NAGPA GTF2F1 HMOX2 CHPF2 DUSP6 BAMBI HYCC2 DCBLD1 SAMD4A PELI2 ARL4A ERF PCF11 SIPA1L2 TM6SF1 MRPL15 HDAC3 EIF5B LTO1 PTRH2 CACTIN CCL21 ERCC4 CYBRD1 PTMA HAGH UBE2Z AEBP1 TRAPPC2L ARFIP2 DCAF10 LYSMD3 NXF1 RRAGC CARD10 DEAF1 FAAH DHCR24 ZNF398 PRADC1 PNPLA2 CDH11 KLHL40 TCEAL8 MAPKAPK5 DHX36 PEX13 EPC1 DHRS3 NFYC ZSCAN26 ZFY BRD3 SP2 UBE2A DUSP4 EHMT2 PPP2R1A TMEM117 ATP5ME ACOT6 RBPJ RCN3 URM1 WAC VGLL2 CPSF1 AGFG2 EVA1C RICTOR TRMT2A MID2 UBALD2 ARL2BP SLC16A8 METTL14 SFT2D1 LYSMD1 PPP2R1B MAN1B1 CBFA2T3 ANAPC2 MYH9 ADORA2B TOR1B LARP1 CSRP1 ADAMTS1 SH3BP5 ASXL1 PEX11B PYGO1 ZEB1 FXN ELANE SCAMP2 CNOT12 MAST2 RBM10 ABCC5 SLC20A2 MED13 KCNH2 EMILIN2 HJV ZC3H11A USP5 ZKSCAN5 MFN2 SAP30BP MMP11 ANGPTL2 TTC28 KIAA0513 ZBTB48 COQ6 MYOZ3 ZSCAN29 FLNC SPSB4 ATP9A MAK16 RNPEPL1 TFEB SIGMAR1 PTPRCAP PTPMT1 NRIP1 MCOLN1 LEO1 GANC CCDC107 CASZ1 ZC3H6 GGCX DCPS RAB28 CHD7 SNTA1 NHERF1 CCDC88C USE1 COL5A1 FAM50A APOA1 VGLL4 BCL2L2 IZUMO4 TXNDC17 IRAG1 RBM20 NUDT18 VPS28 CYB5R3 PEF1 HBEGF NAV1 SMARCA2 GBA2 NADK2 PROCR EP300 SRPK1 BLVRA CTR9 MYC ASB1 NTHL1 TIMM50 SUPT5H COA7 NIPBL NR1H2 BAP1 RELCH WNK2 THY1 CBLB MED1 TPM2 COL6A2 GAB2 GFOD2 RAB11A RPS6KC1 PIP4K2A H1-10 DPT ARID1A UBTD2 ESF1 DDX46 HADHA SLC39A13 PLEKHM1 MED7 RBM17 CANT1 RPS6KB1 ARFGEF2 OSBP OGT GOLM1 FBXL12 ECSIT PICK1 ANAPC11 NAGLU EGFL7 PTGES2 ANKRD49 BICRA PLCE1 LMTK2 NFKBIA SLC2A8 SNF8 ARID1B PDIA4 PKIG YAP1 OBSL1 PPM1L GPC3 LDHD STOML1 CLPP RAB3IL1 PER3 EPDR1 HOXA5 MSANTD2 PARP10 HLF ZNF511 LUC7L SERPINF1 SLC25A30 CBR4 RCL1 RFX5 SPAG7 ECHDC3 CAAP1 ZNF174 CDIP1 IVD CHRDL1 TSLIG3C PEAK1 AMBRA1 LTBR TRIP12 DDIT3 PSEN2 C1orf174 SLC60A2 RSRC2 ANP32B RNF11 HCFC1R1 TBC1D2B DTNBP1 HSF1 PRRC2A G6PC3 CD44 DLL4 DENND2A IKBKG NDFIP2 CLIP4 TCAF1 CREB3 SBF1 TMUB1 ELF1 TRIM4 METTL21A NUDCD3 CD151 KAT8 FUT8 ZNF655 ATF3 RAPGEF1 POLR3GL OLFML2B NSUN5 ALS2 KIF1C TOMM40L DLG5 NCOA1 SMIM8 NUB1 STIM1 LINS1 ZIC4 SCLY ZBTB9 NSD3 ALKBH5 USF1 MYO18B CHCHD1 FYCO1 GOLIM4 PARM1 ATP6V1F TMEM109 MSC PALS1 PIP4K2B NSD2 TRIM41 SWAP70 STARD7 GSTK1 RAB29 BTG1 SAFB2 MAFF HSPB8 TNNT1 VASH2 RNF157 MAPK8IP3 CREBBP ART5 TET2 FBRSL1 HNRNPA3 MOB3C XIRP1 DMPK RTP3 DYNC2I2 GAPVD1 SLC4A1AP BCL3 GOLGA4 GCK PDCL3 TEX2 PYCR1 ELAC2 CPED1 FOXO4 ARVCF PHACTR4 HNMT NOL9 MECP2 KTI12 ATRN ELMOD3 MIF RHOU CTIF PPP2R5B TSC2 SMTNL2 RYBP MYOD1 EBF3 SLC25A4 BDNF CLMP KIF7 GGNBP2 EI24 ZCCHC3 ID1 BRWD3 PTGFRN PHF12 REXO2 KBTBD4 RNF19A IDH3B TRIM7 B4GAT1 PPARGC1B PLIN1 KY ZBTB2 PPIG MSL1 NEURL1 MCM3AP F3 IQCC PCBD1 TPP1 CD9 RTF1 MLH1 WNK1 HSF4 PAN3 SUGT1 DGCR8 KCTD6 VCAM1 SCARA5 COPS9 APC MCL1 MED15 RPL13A DAB2 SNIP1 PNN DLAT XPC PLIN5 PPP4R3B ACBD3 UBXN1 TRAPPC9 CHAF1A COPS8 KMT2E SLK USP54 DGKZ FBXW5 CSNK1E NAIF1 MED8 ERLEC1 VIT NSFL1C COX19 AIMP2 RUSC1 EDEM3 DVL3 KAT6B PAFAH1B2 DPP8 JMJD6 LAMC1 ENPP1 AP2A1 EIF4G1 PIK3C2B PEX5 RYR1 ABLIM2 EDF1 MED9 ZFHX3 MORC2 TIPARP NARS2 FUT4 FZD7 FXR2 MRPS7 RBM33 GSKIP SACK1G KCNS3 COIL GAS7 STC2 LRG1 PAK1IP1 OXSM EFEMP2 ADCY3 ILF2 NAMPT USP39 EPS8L1 ABI1 RIT1 PRKAR2A DUSP1 FAM53B CRKL HOXB3 E4F1 TANK SCD ZHX2 ZEB2 CARD19 SOCS3 TFIP11 FARSA GNG10 PKD1 ARHGDIB REPS1 FASN VLDLR RUNX1 DVL1 SORBS3 BCL2 SLX9 MON2 RIPK1 HOXA7 MED28 CIRSR GRHPR HSD17B10 PRRX2 TIMM21 TRIM26 KMT5A RIMKLA RAB22A AIP CTNS BACH1 SNRPD2 NAPA VWA1 PER1 BACH2 HRC CRTC2 SH3BP2 PPP1R12A CACNG1 TCEAL1 EXTL1 OGFOD3 MPZL1 SORBS2 APPL2 LIN54 TBX2 MLXIP DECR2 RRP8 RDH14 ZNF217 SEC24A CBX4 PDGFC ZNF395 CACYBP POLR3F GRWD1 MBP TACC2 HSD17B8 ALPK2 CLN8 ICOSLG TBL3 CARHSP1 PPT2 RIC3 PROSER1 CLK3 UBA3 KDM8 DNAJB6 CYTH1 PITRM1 TAMALIN STX10 DCTN3 SLC8A3 CNTFR BNIP3 SLC2A12 AGPAT5 TRPC4AP MRPL38 LRRC20 TMEM143 CHORDC1 POFUT4 LLPH IFIT5 CD40 LIPE SNAPIN BCKDK DSTYK TAGLN SEL1L F2RL2 FBXO31 SP1 GET1 AZI2 PTPN1 ULK1 GSTO1 ZFP28 NMRAL1 SLC25A45 WDR6 GSE1 TCEANC2 MYH7B RRP9 OGDH MXRA5 HECTD1 ADIPOR1 KCNE3 DNAJA3 MXD3 PXYLP1 SIRT3 TRAF6 SMAD2 ARL6IP6 OGFRL1 DAGLB KCNN1 BCL9L PREB ACTN4 OSR2 ING2 NDUFB8 METTL13 PHAX SH3GL1 TAOK3 MIB2 MTMR3 PSMC1 CCDC86 GPT LARP4 MYL9 NUCB1 ANKRD24 ATXN7 FAAP100 EHD2 FYN PDAP1 TLN1 PRXL2B ICAM2 FOXN3 DDIT4L SEC63 TSC22D2 STX4 CDC37 POLG RIPOR1 TYSND1 PPP1R9B RAB32 BTNL9 LAMTOR1 SMIM15 ADAM10 FAM222B TMEM63A FLYWCH1 PMM1 UBAP2 CD83 SIX1 MARCKS CCSER2 NRDE2 FBXL19 SF1 MIDN SELENOO CECR2 RRP1B MACROD1 GLMP SAR1A SYNRG ELP4 MLX BLOC1S1 TRIM39 PPAN LGI4 ETFB PHPT1 MMP15 CPD MRAS THRA PRMT5 PLCD1 LMNB2 KLF3 PALLD MAPRE3 ADGRD1 PRPF31 RASIP1 HOXC6 SLC16A5 CALHM2 KLF4 ANGPT2 CEACAM16 NFKBIB COL6A3 CCSAP CCNL1 ARX XPO6 PSMC3 LYN ARHGEF10L VPS51 IFIT1 TM7SF3 FBXW4 ARGLU1 DYNLL2 FOS ZNF276 KLHL29 BAZ2A WSB2 FPGS UPF3B TMEM145 USF3 USP2 CHRNB1 CACNB1 GABARAPL2 CPSF7 FKBP2 NUAK1 RALB ABHD11 BSDC1 DIPK2B CCNK PM20D2 APOE MYO1C GASK1A INSR ARHGAP1 PHF2 CIZ1 OXTR FNTB YTHDF2 IL1R1 SEMA6D GBA1 FBXL20 MADD EHBP1L1 ABL2 PRPF18 PAG1 TENT5A IFT38 TSPOAP1 CHD2 MLLT1 RRP12 ELL2 TSTD2 ZNF436 SRSF6 EEF2K TIMM22 RILPL2 POLH NHSL1 ZNF609 SIK3 PTCD3 SH2D3C SEC14L1 PDHX HDLBP CHMP1A ERAL1 PDHA1 KIAA1671 MRPS9 PGM2L1 SUMO3 PLEKHM2 RASGRP3 FOLR1 ZNF862 MAP4K4 TSR2 RUSC2 ARPC5L HSPA2 PVR NEK9 ACTR1A NARF MEF2C ZXDC SGMS2 DRAP1 NENF ST13 FOXRED2 KDM2B NDUFV3 JADE1 CCDC9 TMED9 GPX4 GAB1 MSTN ANKH OBSCN RFLNB SPATA2L SPPL2B MYSM1 MED13L GRB10 PKMYT1 CNOT3 PM20D1 CFL1 CCN2 HSPB7 SLC25A28 PKN2 IPO9 TUBGCP2 ETS1 SLC39A9 STAT5A CACFD1 TDP2 COL3A1 INPPL1 AFF4 SPHK1 ZCCHC9 METAP1D AXL BLZF1 TSPYL2 NFATC1 EN1 CSNK1D ABHD2 HTATIP2 LDB3 MAP4 KDM6A PPIP5K1 PITX3 HDAC5 KCTD12 LAMP1 ANGPTL4 RNF135 ACSM5 HSPA5 ATXN2L CLCN1 NCOA5 SETD2 SETD3 ATF7IP ADCK2 FKBP8 CCM2 TNFRSF12A ATPAF2 ALKBH6 MAP2K7 ZNF134 SPARC ANKS3 ARRDC2 GDI1 ILK RAB23 COG8 FLOT1 DDX55 SUPT7L SPTB MUL1 STRIP2 HYCC1 UTP18 NUMA1 LYPLAL1 FAM193B EIPR1 GNPAT CRAT CHD3 ERC1 ACKR3 PPP1R3B ANKRD40 CLP1 RCSD1 IFNAR2 PANX2 PREP PPP6R2 ITSN1 NOP16 HCFC1 BAG3 SGCA CHD4 ALDH16A1 ZDHHC1 RIC8A PRMT2IP PSMG4 IFFO1 ELK4 NSUN4 FRMD6 IL6ST NR1D2 PFDN5 CD82 SMC1A TBX18 C2CD2 ASB2 CASP2 MEF2D FAM43B ARPC1B PPM1A KERA POLR3D FRY ZBTB17 PACS1 ANKRD39 FANCE RNF6 RFFL CCPG1 WFIKKN2 MED17 KLHL28 HMCES CCDC102A FTSJ3 MACF1 BLTP2 CHKA TMEM129 PNMT LACTB PARD6G KHK CCDC25 MVP CC2D1A WDR45 SCYL3 TSLIG3A PHB2 BCL7C KLHL24 JAG2 AUP1 ZC3HC1 MMP2 ST3GAL5 BRD4 NOCT ADPRS RCAN1 EIF2B4 TRIM55 LBX1 PI4K2A KIAA1143 SSU72 MON1A NCK2 FEM1A VEGFB DUSP7 CEP164 PLAU CAMLG EVI5L PMVK SZRD1 ZSCAN12 HIRIP3 SLC15A4 MAMDC4 ADPRHL1 PTPRM TERF1 XRCC6 PRMT1 MBD2 TASOR2 ZDHHC8 SCARA3 CSRP3 SH2B1 NTMT2 MDH2 SCAMP3 SCAF1 ALG2 DHX29 CLPTM1 TCP1 EBNA1BP2 LITAF THOC2 RASAL2 FBXL6 CCN1 ACSS2 PTX3 EIF4ENIF1 LMF1 PROSER2 ERN1 C7orf25 MYBPC2 ADAMTS5 PNKP PQBP1 PTGER4 WHAMM SCARB2 ABCF2 EXT1 CNOT4 PODN ZFP36L1 MCFD2 KLF5 BAHCC1 LZIC THUMPD1 KMT2D HIVEP2 SWI5 EAF1 MSN HOXD8 HDAC6 CALCOCO1 BUD13 AK1 LZTS2 DDOST TATDN3 BMP1 FNDC1 ARHGAP31 BRD7 ADGRA2 ORAI1 GGT5 YIPF5 ART1 MAML1 CXCL12 PIGO EXOSC6 LYAR CHMP6 TENM3 LRFN3 METAP2 VPS13A DNAJA2 LYSMD4 AMZ1 SOWAHB ZNF598 MRPL17 PECAM1 KAT5 CTSZ GET3 SETD7 POMC TBCB DOT1L RASSF8 RCOR3 METAP1 CCDC89 UPF2 LTA4H CNPY3 ZCCHC24 ZNF41 TMEM214 MAPK1IP1L SCRN2 KLHL30 BCAM PGD TBC1D16 AMFR UBQLN4 DOK5 DNAJB2 ST6GALNAC6 TINF2 ZBTB41 RBM45 HSDL1 PSMB6 MARVELD1 SON NR1H3 B4GALT1 PGAP6 PIN4 PFKFB1 FAF2 HMGCL ST8SIA2 OSTF1 MITF GPS2 SHARPIN GEMIN5 LY6G5C TMEM160 CISD3 CD33 PPIH CLDN12 ENAH PDE7B POLR1A DHRS11 SYNJ2BP SEMA4D KDM2A GET4 RALY GPKOW ZIC1 SH3BP5L XK FZD6 GHR LENG1 GALNT2 EIF6 CAMTA2 POLR2C FDXR RNF40 BAHD1 CCNDBP1 HDDC3 C8orf82 ST3GAL1 DDX54 TBC1D14 KNOP1 TACC3 KDM3B LRRK1 INO80D CYP1A1 FAM3A SRF PEX11A ANTKMT GPAT4 AAR2 DPY30 PTTG1IP NCAPH2 CEBPZ ARHGEF11 TSEN34 SOCS2 GINS2 FRZB HES6 HIPK1 ARHGAP21 PCGF2 RBM23 DEPTOR MPND DHPS KLHDC8B ATG12 TRAP1 PRICKLE3 WDR13 MACROH2A1 JCAD MSL2 NOP14 AGO4 PARP6 ADAMTS8 KCNN3 CSKMT DHX34 PIM3 FRAS1 INO80E MKRN1 PRPF19 CSGALNACT1 RAP2C PPP1R13B HR CWC22 SAT2 ATG4A CRTC3 RAB8A CHMP4B PCIF1 EFNB2 LIMA1 TRAF3IP2 DST GGA1 TICAM2 SPOPL SOX11 APEX2 UBE2G2 ANKRD17 PHRF1 DIAPH1 COL14A1 C9orf78 RPRD1B TGIF1 GARRE1 TARS2 SYT12 ZBTB44 IGSF3 DGAT1 FAM180B APBB2 TRAPPC5 PPP1CC WASF2 PDF RAP2A TRAF2 MDK FAM110D NHERF2 IGF2R SMYD2 ANKRD42 AXIN1 MRC2 TMEM134 XYLT2 RTCB TBC1D5 DDX23 MYLIP SND1 BCCIP DDRGK1 ARPC3 RPL36A SLU7 GORASP2 ARL4D RIPK2 ARHGEF15 NCOR1 MMP14 TBKBP1 POLR3H THAP9 NNAT AIDA ZNF205 TMED5 TMEM131 NQO1 CAVIN4 SPP1 HINT3 INVS CERT1 SRPK2 PGGT1B MRTFA MAP3K14 DHRS4 AQP11 RAMAC PPP1R12C GTF3C1 ATP5IF1 CIRBP EIF4A3 MRPL43 FOXK1 IQSEC1 ARL6IP4 LRRC24 TTC31 MRI1 FOXJ3 RABL6 TAOK2 BCDIN3D UBE2Q1 SRL PLEKHH3 MYCT1 FUT1 SNRNP27 TP53RK TUBGCP6 COPS3 PALMD ELK1 MON1B TNIP1 VPS9D1 UBR5 BBLN PARP3 PSMD4 MRPS5 RDX ABCF3 ACSS1 C1orf115 PHACTR2 ATN1 STK25 SNAP29 MACO1 TRMO AMOT SLC1A5 ABRA FAM171A2 CCNT1
